Paper: PMC6606789
Gene lists read by software from the paper's tables and supplementary files (Rummagene). Names were converted to human gene symbols, whatever the organism studied; row order is not kept.

Column: Table_1.XLSX-Sheet1-Gene_Name
Caption: the internal control. The oligonucleotides used for qPCR in this study are displayed in **Table S1**  The oligonucleotides used for qPCR in this study  Click here for additional data file
Genes (10): EGF, IL10, TLR4, IL6R, OSM, IL6, EGFR, VEGFA, IL2, TNFRSF1A
